Source: Rummagene, which extracts columns of genes from supplementary tables. Genes are given as human symbols even where the study used another organism, and not in the table's order.

Genes (95): BID PARVA HRAS BIK ILK BCL2L1 PLCG1 BIRC2 STAT6 MAP2K1 RASA1 LIMS1 IL2RB CASP8 STAT5A MAPK8 STAT1 NCOA2 IL2RG ACTN1 EP300 AIFM1 BIRC3 NCOR1 JAK2 RAF1 FLNA STAT3 CSNK2A1 IL6 ENDOG BAX BCL2 NCOA3 DIABLO TESK1 HDAC1 CASP9 PRMT1 JAK3 APAF1 PIK3CG NCOA1 JAK1 DFFA STAT5B STAT4 SYK STAT2 IL2 CASP6 PIK3CA CEBPB ELK1 TOP2B JUN FOS MAPK3 PDGFA GRB2 FBLIM1 VASP PARVB IL6ST FLNC SHC1 SOS1 CARM1 PDGFRA MAP3K1 RSU1 PIK3R1 LIMS2 PRKCB RXRA PXN CASP3 SRF TYK2 IL2RA DFFB CASP7 TSC2 XIAP PRKCA VDR MAP2K4 IL6R BAK1 ITGB1 PTPN11 LCK ARHGEF6 CYCS KAT2B
Column: pone.0070676.s002.xls-Table_S2-Unnamed_1
Caption: analyses. The individual genes of each pathway were analyzed using set-based analysis of PLINK (**Table S2**)  SNP set analysis of all the separate genes of the top pathways.(XLS)  Click here for additional data file

Paper: PMC3739784
